Source: Rummagene, which extracts columns of genes from supplementary tables. Genes are given as human symbols even where the study used another organism, and not in the table's order.

Genes (33): ACLY, ACTN4, AGRN, AHCY, ALDH1A1, APEH, CLSTN1, CTSC, ENO1, FASN, GAPDH, GGH, GLUD1, GPI, H2AC14, H4C1, HP, HSP90AB1, HSPA4, LDHA, NME2, PGAM1, PSMA2, PSMA3, PSMA7, PSMB6, QPRT, RPSA, TALDO1, TFRC, TUBA1B, UBA1, VCAN
Column: pharmaceuticals-14-00703.nxml--Gene_Name
Caption: were differently abundant in the nEVs and in the EVs-SB3 samples are reported in **Table 1**  Differently abundant proteins detected in nEVs and in EVs-SB3 preparationsHPGGHACTN4TUBA1BPSMA3ENO1TALDO1LDHANME2CLSTN1HSP90AB1QPRTPSMB6PSMA7GAPDHGPIHIST1H2AJHSPA4ALDH1A1RPSACTSCPGAM1AHCYUBA1FASNPSMA2GLUD1HIST1H4ATFRCAGRNACLYAPEHVCAN

Paper: PMC8399368
